Paper: PMC11262834
Gene lists read by software from the paper's tables and supplementary files (Rummagene). Names were converted to human gene symbols, whatever the organism studied; row order is not kept.

Column: supptable03_communication_scores_bbae347.xlsx-Communication_scores-Symbol
Genes (202): CHRNA4 SCNN1D GRIN3B PPARD ABCA1 ITGA4 IL10RB PTGER4 ACKR3 EPHA3 NR4A1 CHRNA10 ADRA1B ADGRF1 ADRA1A ABCB1 PGR CASR ITGAV GRIK1 ADGRL3 SCNN1A HTR6 ADGRE5 P2RY8 GRM8 AR PTGER1 NTRK1 TBXA2R ADGRF5 EPHA1 GRIK2 ITGAM CXCR4 FLT1 LTB4R PANX1 SLC27A1 LPAR6 GABRD GABRP TAS1R3 PTK7 GPR65 GUCY1B1 ITGAL ITGB2 CFTR CCR1 NMUR1 NPR1 ADGRG6 MST1R PTPRF IFNLR1 GRIK5 F2R ESRRG KCNJ11 GUCY2C P2RY10 ESR1 IFNGR2 HTR1F ADGRG7 NR3C2 GRM5 SLC7A1 RARA KIT P2RY1 SCNN1B PTGIR CNR1 HRH2 AGTR1 IFNAR1 EPHB3 ITGB7 TNFRSF21 PTGER3 PTPRM RXFP1 ACVR2B NPY1R ADRA2C OXTR SSTR1 ACVR1 EGFR NOD1 PPARG IL15RA GUCY1A2 GRIN2A CXCR6 P2RY2 TGFBR2 ADGRE2 PTPRU PTPRD PTPRN PTPRG LPAR1 AVPR2 NLRP1 BMPR2 EPHB1 ACVRL1 INSR ADRA2A HTR2B FGFR2 EPHA4 SLC1A3 IFNGR1 IL3RA PTGER2 PTPRK P2RX1 P2RY13 TLR3 MC1R GRIK3 ADGRL4 MERTK GRIA4 FZD5 ADRB2 TNFRSF11A NR3C1 GPR18 EPHB4 CHRNB2 SLC6A9 P2RY6 GRIN2B GLRB CHRM3 SLC2A1 EPHA2 GNRHR GABRR2 APLNR EDNRA ACKR1 MET GUCY1A1 ITGB5 GCGR ADGRF3 ADGRD1 HRH1 ADGRL2 ABCB4 SCNN1G DHX58 NPR3 GRIN3A ADGRB3 LPAR2 ADGRL1 NPR2 GABRA2 RXRA TLR8 PTGFR QRFPR PTGDR GABRE ACVR1B P2RY14 GABRB3 P2RX4 ADGRG5 ADRB1 GPR35 RARB NTRK2 ADORA1 ADORA2B IL7R KISS1R CHRNB1 EPHB2 NTSR1 GRM1 EPHA7 PTPRE ADGRG2 CCR5 GRIA3 GABBR1 EDNRB AVPR1A SSTR2 NR5A2 ITGA1 GRID1 TLR7 NLRC4
